Paper: PMC8281251
Source: Rummagene, which extracts columns of genes from supplementary tables. Genes are given as human symbols even where the study used another organism, and not in the table's order.

Column: Table7.XLSX-Sheet1-Degree_values_of_nodes_in_the_candidate_component-target_network_of_SNS_associated_with_liver_fibrosis; Table6.XLSX-Sheet1-Pharmacodynamic_components_of_SNS_sharing_173_potential_targets_with_known_liver_fibrosis-related_targets
Caption: Click here for additional data file
Genes (173): ABCB1, ABCB11, ABCB4, ABCC1, ABCC2, ABCG5, ABCG8, ACADVL, ACOX1, ACVRL1, ADA, ADIPOQ, ADK, ADRB2, AGT, AGTR1, AGTR2, AKT1, AKT2, ALB, ALOX5, APOA1, APOB, APOC3, APOE, APOH, ASS1, BAX, BCL2, BCL2L1, BIRC5, CASP3, CASP8, CAT, CAV1, CCL2, CCL3, CCL5, CCND1, CCR7, CD28, CD36, CD40LG, CDK4, CDKN1A, CETP, CHUK, CPT1A, CREB1, CRP, CTNNB1, CXCL10, CXCL2, CXCL8, CXCR4, CYP1A1, CYP1A2, CYP2E1, CYP3A4, DGUOK, DLD, DNMT1, DPP4, E2F1, EGF, EGFR, ELANE, ENG, ERBB2, F3, FABP1, FAS, FASN, FBP1, FECH, FOS, GAA, GPT, GSK3B, GSTM1, GSTP1, HIF1A, HMGCR, HMOX1, HSPA5, HSPB1, ICAM1, IFNA1, IFNB1, IFNG, IGF1, IGF2, IGFBP3, IL10, IL15, IL1A, IL1B, IL1RN, IL2, IL4, IL6, INSR, IRS1, JAK3, JUN, KDR, LDLR, LEP, LEPR, LTA, MAPK1, MAPK3, MAPK8, MCL1, MDM2, MIF, MMP1, MMP2, MMP3, MMP9, MPO, MTHFR, MTOR, MTTP, MYC, NFE2L2, NFKB1, NFKBIA, NR1H3, NR1I3, PAH, PDGFA, PIK3CG, PLAT, PLAU, PPARA, PPARG, PTGS2, RARB, RELA, SAMHD1, SCARB1, SELE, SELP, SERPINC1, SERPINE1, SIRT1, SLC2A1, SLCO1B1, SLCO1B3, SLPI, SOCS1, SOD1, SPP1, SREBF1, STAT1, STAT3, TERT, TGFB1, THBD, TIMP1, TIMP2, TNF, TNFSF13B, TOP2A, TP53, TUBB3, TYR, VCAM1, VDR, VEGFA, VIP, XIAP

Column: Table4.XLSX-Sheet1-Potential_pharmacodynamic_targets_of_SNS
Caption: Click here for additional data file
Genes (693): AATF, ABAT, ABCA1, ABCA7, ABCB1, ABCB11, ABCB4, ABCC1, ABCC2, ABCC8, ABCC9, ABCD2, ABCG1, ABCG2, ABCG5, ABCG8, ABHD6, ABL1, ABL2, ACACA, ACACB, ACAD8, ACADL, ACADM, ACADS, ACADVL, ACE2, ACHE, ACOX1, ACP3, ACSL1, ACSL3, ACSS1, ACSS2, ACVR1, ACVR1B, ACVR2A, ACVRL1, ADA, ADA2, ADCY1, ADCY2, ADH1C, ADIPOQ, ADK, ADORA1, ADORA2A, ADORA2B, ADORA3, ADRA1A, ADRA1B, ADRA1D, ADRA2A, ADRA2B, ADRA2C, ADRB1, ADRB2, ADRB3, AFG3L2, AFM, AGT, AGTR1, AGTR2, AHR, AHSA1, AIFM1, AKR1B1, AKR1C1, AKR1C3, AKT1, AKT2, AKT3, ALB, ALK, ALKBH2, ALKBH3, ALOX5, AMHR2, AMN, AMY2A, ANXA1, APAF1, APBA3, APLN, APOA1, APOA2, APOA5, APOB, APOC1, APOC2, APOC3, APOE, APOH, APRT, AR, ARAF, ARF1, ARFGEF1, ARRDC3, ASNS, ASS1, ATP1A1, ATP2B4, ATP5F1B, AVP, AVPR1A, BACE2, BAD, BAX, BBOX1, BCL10, BCL2, BCL2L1, BDKRB2, BDNF, BIRC5, BLVRB, C3, CA2, CA4, CACNA1A, CACNA1B, CACNA1C, CACNA1D, CACNA1F, CACNA1G, CACNA1H, CACNA1I, CACNA1S, CACNA2D1, CACNA2D2, CACNA2D3, CACNB1, CACNB2, CACNB3, CACNB4, CACNG1, CASP3, CASP7, CASP8, CASP9, CAT, CAV1, CAV3, CCL19, CCL2, CCL21, CCL3, CCL5, CCNA2, CCNB1, CCND1, CCR7, CD14, CD163, CD28, CD300A, CD36, CD40LG, CD74, CDK1, CDK15, CDK2, CDK4, CDKN1A, CDKN1B, CDKN2AIP, CES1, CETP, CHD1, CHEK1, CHEK2, CHGA, CHP1, CHRM1, CHRM2, CHRM3, CHRM4, CHRM5, CHRNA2, CHRNB2, CHUK, CLDN4, CNR1, CNR2, CNTN2, COL20A1, CPT1A, CREB1, CRH, CRHR1, CRHR2, CRP, CRYZ, CTNNA1, CTNNB1, CTRB1, CTSD, CUBN, CX3CR1, CXCL10, CXCL11, CXCL2, CXCL8, CXCR4, CYB5R1, CYB5R3, CYP11B2, CYP19A1, CYP1A1, CYP1A2, CYP1B1, CYP27B1, CYP2E1, CYP3A4, CYP51A1, DAGLA, DAO, DBH, DCAF5, DERA, DGAT1, DGKA, DGUOK, DHFR, DIO1, DLD, DNM3, DNMT1, DPP4, DPYD, DRD1, DRD2, DRD4, DUOX2, E2F1, E2F2, EGF, EGFR, EGLN1, EGLN2, EGLN3, EHD1, EHHADH, EIF6, ELANE, ELK1, ENG, ENPP1, EP300, EPHB2, ERBB2, ERBB3, ERO1B, ESR1, ESR2, F10, F2R, F3, F7, FABP1, FAS, FASN, FBP1, FCER1A, FCER1G, FDXR, FECH, FER, FGF1, FGF2, FKBP1A, FKBP1B, FOS, FOSL2, FOXF1, GAA, GABRA1, GABRA2, GABRA3, GABRA4, GABRA5, GABRA6, GABRB1, GABRB2, GABRB3, GABRD, GABRE, GABRG1, GABRG2, GABRG3, GABRP, GABRQ, GATA3, GCDH, GET3, GFER, GFI1, GGCX, GHRL, GJA1, GLA, GLRA3, GNRHR, GOLGA2, GOT1, GPR55, GPT, GRIA2, GRIK1, GRIN1, GRIN2A, GRIN2B, GRIN2C, GRIN2D, GRIN3A, GRIN3B, GRK2, GRK3, GSK3B, GSR, GSTM1, GSTM2, GSTP1, GUCY1A2, GUK1, HAP1, HAS2, HDAC2, HIF1A, HINT1, HK2, HMGCR, HMOX1, HOMER1, HPRT1, HSD11B2, HSD3B1, HSD3B2, HSF1, HSP90AA1, HSPA5, HSPB1, HTR1B, HTR2A, HTR3A, HTR4, ICAM1, IFNA1, IFNB1, IFNG, IGF1, IGF2, IGFBP3, IKBKB, IL10, IL13RA2, IL15, IL1A, IL1B, IL1RN, IL2, IL20RB, IL4, IL4I1, IL6, IMPDH1, IMPDH2, INSR, IRF1, IRS1, IRS2, ITFG2, ITGAL, ITGB2, ITGB5, ITM2B, ITM2C, ITPA, IVD, JAK3, JUN, JUP, KCNH2, KCNH6, KCNH7, KCNMA1, KDR, KHDRBS1, KIF14, KRT12, LACTBL1, LAMTOR1, LBP, LCAT, LCT, LDLR, LEP, LEPR, LGALS9, LONP2, LPL, LRP2, LTA, LTA4H, MAOA, MAOB, MAP2, MAP4, MAPDA, MAPK1, MAPK10, MAPK14, MAPK3, MAPK8, MAPK9, MAPT, MCL1, MDM2, MET, MGAM, MGLL, MIF, MILR1, MLNR, MMAA, MMAB, MMACHC, MMP1, MMP2, MMP3, MMP9, MMUT, MPO, MSR1, MT-ND6, MTHFR, MTOR, MTR, MTRR, MTTP, MYC, NAE1, NCBP2, NCF1, NCOA1, NCOA2, NECAB1, NECAB2, NECAB3, NF2, NFE2L2, NFKB1, NFKB2, NFKBIA, NKX3-1, NOS1, NOS2, NOS3, NOSIP, NPC1L1, NPEPPS, NPFF, NPY5R, NQO1, NQO2, NR1H2, NR1H3, NR1I2, NR1I3, NR3C1, NR3C2, NT5C2, NUDT1, NUDT15, NUDT16, NUF2, NXT1, ODC1, OGA, OGFOD1, OGFOD2, OLR1, OPRD1, OPRK1, OPRM1, OXT, OXTR, P2RY1, P2RY12, P2RY2, P3H1, P3H2, P3H3, P4HA1, P4HTM, PADI4, PAH, PAM, PARP1, PAWR, PCNA, PCOLCE, PCP4, PDE3A, PDE4A, PDE4B, PDE4C, PDE4D, PDE5A, PDE7A, PDE7B, PDGFA, PGP, PGR, PHYH, PIK3CG, PIM1, PKIA, PKP2, PKP3, PLA2G4A, PLAT, PLAU, PLB1, PLCB1, PLIN2, PLIN5, PLOD1, PLOD2, PLOD3, PNLIP, PNP, POLA1, POLB, PON1, POR, PPARA, PPARD, PPARG, PPP2CA, PPP2CB, PPP2R1A, PRKAA1, PRKAB1, PRKAB2, PRKCA, PRKCB, PRKCD, PRKCG, PRLR, PRPS1, PRSS1, PSMD3, PTGER1, PTGER2, PTGER3, PTGER4, PTGES, PTGIR, PTGIS, PTGS1, PTGS2, PTPN2, PXYLP1, PYGB, PYGL, PYGM, RABGEF1, RAMP1, RARA, RARB, RARG, RASA1, RASSF1, RB1, RELA, REST, RFK, RIPK1, RNF207, RUNX1T1, RUNX2, RXRA, RXRB, RXRG, S100P, SAMHD1, SCARB1, SCN10A, SCN11A, SCN1A, SCN5A, SEC14L2, SEC14L3, SEC14L4, SEC14L6, SELE, SELENOS, SELP, SERPINC1, SERPIND1, SERPINE1, SERPINE2, SHBG, SI, SIRT1, SIRT4, SLC23A1, SLC25A4, SLC25A5, SLC25A6, SLC27A1, SLC2A1, SLC2A4, SLC47A1, SLC51B, SLC6A1, SLC6A2, SLC6A3, SLC6A4, SLCO1B1, SLCO1B3, SLPI, SMO, SNCA, SOAT1, SOAT2, SOCS1, SOD1, SPN, SPP1, SRD5A1, SREBF1, SREBF2, STAT1, STAT3, STXBP1, SULT1E1, SUMO1, TACR2, TCF7L2, TCN1, TERT, TGFB1, THBD, TIAM2, TIMP1, TIMP2, TMLHE, TNF, TNFRSF11A, TNFRSF13C, TNFSF11, TNFSF13, TNFSF13B, TNK2, TOP1, TOP2A, TOP2B, TP53, TTPA, TUBA1A, TUBA1B, TUBA1C, TUBA3C, TUBA3D, TUBA3E, TUBA4A, TUBA8, TUBB, TUBB1, TUBB2A, TUBB2B, TUBB3, TUBB4A, TUBB4B, TUBB6, TUBB8, TWIST1, TXNRD1, TYR, TYSND1, UGT1A8, VCAM1, VDR, VEGFA, VIP, VKORC1, XDH, XIAP, ZMYND8, ZP3

Column: Table5.XLSX-Sheet1-Known_liver_fibrosis-related_targets
Caption: Click here for additional data file
Genes (760): ABCB1, ABCB11, ABCB4, ABCB7, ABCC1, ABCC2, ABCC3, ABCD3, ABCG5, ABCG8, ACADVL, ACD, ACE, ACOX1, ACOX2, ACP5, ACTA2, ACTC1, ACVRL1, ADA, ADAR, ADIPOQ, ADIPOR2, ADK, ADRB2, AFP, AGER, AGK, AGL, AGPAT2, AGT, AGTR1, AGTR2, AHI1, AHSG, AIRE, AKR1D1, AKT1, AKT2, ALAD, ALAS2, ALB, ALDH2, ALDOB, ALG1, ALG2, ALG6, ALG8, ALG9, ALMS1, ALOX5, ALPP, ANGPT2, ANKS6, ANXA5, AP1S1, AP3B1, APC, APEX1, APOA1, APOB, APOC3, APOE, APOH, ARG1, ARL13B, ARL3, ARL6, ASGR1, ASGR2, ASL, ASPH, ASS1, ATF4, ATF6, ATG5, ATM, ATP11A, ATP6AP1, ATP7A, ATP7B, ATP8B1, AXIN1, B9D1, B9D2, BAX, BBIP1, BBS1, BBS10, BBS12, BBS2, BBS4, BBS5, BBS7, BBS9, BCL2, BCL2L1, BCS1L, BGLAP, BICC1, BIRC5, BLOC1S3, BMP2, BMP6, BMPR2, BPI, BRAF, BSCL2, BTNL2, C2CD3, CALCA, CALR, CAMP, CANX, CASP3, CASP8, CASR, CAT, CAV1, CAVIN1, CC2D2A, CCDC28B, CCL11, CCL17, CCL18, CCL2, CCL22, CCL3, CCL4, CCL5, CCN2, CCND1, CCR5, CCR6, CCR7, CD19, CD274, CD28, CD34, CD36, CD4, CD40, CD40LG, CD44, CD79A, CD80, CD81, CD8A, CDH1, CDK4, CDKN1A, CDKN2A, CDKN3, CEP120, CEP164, CEP290, CEP41, CEP55, CEP83, CETP, CFLAR, CFTR, CHI3L1, CHIT1, CHUK, CIDEC, CLCN5, CLDN1, CLDN10, COL1A1, COL1A2, COX15, CP, CPLANE1, CPOX, CPS1, CPT1A, CPT2, CR1, CREB1, CRP, CSF2, CSF3, CSPP1, CTC1, CTLA4, CTNNB1, CTSG, CXCL1, CXCL10, CXCL12, CXCL2, CXCL5, CXCL8, CXCL9, CXCR1, CXCR2, CXCR3, CXCR4, CYCS, CYP1A1, CYP1A2, CYP2A6, CYP2C9, CYP2D6, CYP2E1, CYP3A4, CYP7A1, CYP7B1, DCDC2, DDIT3, DEFA1, DES, DGUOK, DKC1, DLAT, DLD, DLL4, DMBT1, DNAH8, DNAJB11, DNAJC5, DNMT1, DOCK6, DOLK, DPP4, DPP9, DSP, DYNC2H1, DYNC2I1, DYNC2I2, DYNC2LI1, DYNLT2B, DZIP1L, E2F1, EDN1, EGF, EGFR, EIF2AK2, EIF2S1, ELANE, ELMOD2, ELN, ENG, ENO1, ENPP2, EPCAM, EPHX1, EPM2A, EPO, ERBB2, ETFA, EVC, EVC2, EZH2, EZR, F13A1, F2, F3, F5, FABP1, FADD, FAH, FAM111B, FARSB, FAS, FASLG, FASN, FBL, FBN1, FBP1, FCGR2A, FECH, FGF21, FGFR1, FHIT, FKRP, FLT1, FN1, FOS, FOXM1, FOXP3, FTL, FUZ, G6PC1, G6PD, GAA, GANAB, GAPDH, GATA1, GBE1, GC, GCK, GDF2, GGT1, GLIS2, GLIS3, GNAS, GNMT, GOLM1, GPC1, GPC3, GPD1, GPR35, GPT, GRB2, GREM1, GRP, GSK3B, GSTM1, GSTP1, GSTT1, GUCY2C, GYS2, GZMB, H2AC18, HADH, HADHA, HADHB, HAMP, HAVCR1, HAVCR2, HBB, HFE, HGF, HIF1A, HJV, HLA-A, HLA-B, HLA-C, HLA-DPA1, HLA-DPB1, HLA-DQA1, HLA-DQB1, HLA-DRB1, HLA-G, HMGB1, HMGCR, HMOX1, HNF1A, HNF1B, HNF4A, HP, HPS3, HPS5, HPS6, HRAS, HSD3B7, HSPA4, HSPA5, HSPA8, HSPB1, HSPG2, ICAM1, ICOS, ICOSLG, IDH1, IDH2, IFI27, IFIH1, IFNA1, IFNA2, IFNAR2, IFNB1, IFNG, IFNL3, IFNL4, IFT122, IFT140, IFT172, IFT20, IFT27, IFT43, IFT52, IFT54, IFT74, IFT80, IFT88, IGF1, IGF1R, IGF2, IGF2R, IGFBP3, IKBKG, IL10, IL12A, IL12B, IL12RB1, IL13, IL15, IL17A, IL18, IL18BP, IL1A, IL1B, IL1R1, IL1RN, IL2, IL2RA, IL2RB, IL3, IL33, IL4, IL5, IL6, IL6R, IL9, INPP5E, INS, INSR, INVS, IQCB1, IRF3, IRF5, IRS1, ITGAM, JAG1, JAK1, JAK2, JAK3, JUN, KATNIP, KCNN4, KDR, KIAA0586, KIF3A, KIF7, KIT, KRAS, KRT18, KRT19, KRT7, KRT8, LAMP2, LARS1, LBR, LDLR, LEP, LEPR, LGALS3, LIPA, LMNA, LOC102724197, LOX, LTA, LTF, LZTFL1, MAPK1, MAPK3, MAPK8, MARS1, MAT1A, MBL2, MCL1, MDM2, MIF, MKKS, MKS1, MLN, MLXIPL, MMEL1, MMP1, MMP12, MMP14, MMP2, MMP3, MMP7, MMP9, MPI, MPL, MPO, MPV17, MRC1, MRPS7, MST1, MT-ATP6, MT-CYB, MTHFR, MTOR, MTTP, MTUS1, MUC1, MUC4, MUC5AC, MUC5B, MUC6, MX1, MYC, MYO5B, NBAS, NDUFS1, NEK1, NEK8, NEK9, NFE2L2, NFKB1, NFKBIA, NHERF1, NHLRC1, NHLRC2, NHP2, NLRC4, NOP10, NOTCH1, NOTCH2, NOTCH4, NOX1, NOX4, NPC1, NPHP1, NPHP3, NPHP4, NPM1, NR0B2, NR1H3, NR1H4, NR1I3, NR5A2, NRAS, OFD1, OTC, PAH, PARN, PCK1, PDCD1, PDGFA, PDGFB, PDGFRA, PDGFRB, PDGFRL, PEX1, PEX11B, PGM1, PHKA2, PHKG2, PIK3C2A, PIK3CA, PIK3CG, PIK3R1, PKD1, PKD2, PKHD1, PLAT, PLAU, PLG, PLIN1, PMM2, PNPLA3, POLG, POLG2, POMC, POSTN, POU2AF1, PPARA, PPARG, PPARGC1A, PPIG, PRKAG2, PRKCSH, PRTN3, PSMA7, PSMB4, PSMB8, PSMD4, PTCH1, PTEN, PTGS2, PTK2, PTMA, PTPN11, PTPN22, PTPRC, PTRH2, RAB27A, RAC1, RAF1, RARB, RBCK1, RBP4, RBPJ, RELA, REN, RETN, RIGI, RINT1, RNASE3, RNF31, RPE65, RPGR, RPGRIP1, RPGRIP1L, RPL5, RPS27A, RPS6KB1, RSF1, RTEL1, RYR1, S100A4, S100A9, SAMHD1, SCARB1, SCGB1A1, SCNN1A, SCO2, SCYL1, SDCCAG8, SEC63, SELE, SELP, SEPSECS, SERPINA1, SERPINA3, SERPINC1, SERPINE1, SERPINH1, SFTPA1, SFTPA2, SFTPC, SFTPD, SGK1, SH2B3, SH2D1A, SHH, SIRT1, SKIC2, SKIC3, SLC10A1, SLC10A2, SLC11A2, SLC17A5, SLC25A13, SLC25A15, SLC2A1, SLC30A10, SLC35A2, SLC37A4, SLC40A1, SLC7A7, SLCO1B1, SLCO1B3, SLPI, SMAD2, SMAD3, SMAD4, SMAD7, SMPD1, SNAI1, SOCS1, SOCS3, SOD1, SOD2, SOX9, SP1, SP110, SP140, SPARC, SPIB, SPINK1, SPP1, SPRTN, SRC, SREBF1, SST, STAT1, STAT3, STAT4, STEAP3, STK11, STN1, TALDO1, TCF4, TCTN1, TCTN2, TCTN3, TERT, TF, TFR2, TFRC, TGFA, TGFB1, TGFB2, TGFB3, TGFBR1, TGFBR2, THBD, THPO, TIMP1, TIMP2, TIMP3, TINF2, TJP2, TLR2, TLR3, TLR4, TLR5, TLR9, TM6SF2, TMEM107, TMEM138, TMEM216, TMEM231, TMEM237, TMEM67, TNF, TNFAIP3, TNFRSF10A, TNFRSF1A, TNFRSF1B, TNFSF10, TNFSF13B, TNFSF15, TNPO3, TOLLIP, TOP2A, TP53, TPMT, TPO, TRIM32, TRMU, TRPV4, TSC1, TSC2, TTC21B, TTC8, TTN, TTR, TUBB3, TWNK, TYMP, TYR, UBC, UBE2L3, UGT1A1, UMOD, UROD, UTP4, VCAM1, VCP, VDAC1, VDR, VEGFA, VEGFC, VIM, VIP, VIPAS39, VIPR1, VPS33B, VPS45, VWF, WDPCP, WDR19, WDR35, WRAP53, WRN, XBP1, XIAP, XPNPEP3, YAP1, YY1AP1, ZNF423

Column: Table9.XLSX-Sheet1-Core_targets_of_SNS_in_the_treatment_of_liver_fibrosis
Caption: Click here for additional data file
Genes (19): ADRB2, AKT1, ALOX5, BAX, BCL2, CASP3, CYP3A4, DPP4, GSK3B, HMOX1, ICAM1, JUN, KDR, MTTP, PPARG, PTGS2, RELA, TOP2A, TYR
